Paper: PMC8006304
Source: Rummagene, which extracts columns of genes from supplementary tables. Genes are given as human symbols even where the study used another organism, and not in the table's order.

Column: fgene-12-604461.nxml--Gene_symbol
Caption: network nodes were MYC, PLEKHA4, CUL1, ELAVL1, HNRNPM, TRIM25, ACTB, VIRMA, CFL1, and EEF2 (**Table 2**)  The top 10 influential network nodes according to IVI value analyzed by IVIMYCPLEKHA4CUL1ELAVL1HNRNPMTRIM25ACTBVIRMACFL1EEF2
Genes (10): ACTB, CFL1, CUL1, EEF2, ELAVL1, HNRNPM, MYC, PLEKHA4, TRIM25, VIRMA
